Paper: PMC4822256
Gene lists read by software from the paper's tables and supplementary files (Rummagene). Names were converted to human gene symbols, whatever the organism studied; row order is not kept.

Column: 12864_2016_2498_MOESM9_ESM.csv--gene_name
Genes (194): METTL21A, RTP4, AUTS2, LGALS2, NAPRT, IRF5, CD151, CRISPLD2, TAGLN, CARD8, TMEM176A, ENC1, CCL5, UBE2L6, YBEY, ANKMY1, EPSTI1, CPSF1, GSDMB, KLRG1, HLA-G, GSTM2, CCL3L1, PILRB, TGFBR3, RORC, HOXB2, KLRD1, FBXL5, GRINA, SERPINB6, SPSB2, MGST3, PPIE, UBAP2L, RSAD2, DBNDD1, CLEC12A, HP, SPATC1L, CBS, MX1, ORMDL3, ERP27, TNFRSF13B, TMEM204, PRMT2, VSTM1, SURF6, ARL17A, GSTM1, SRP14, SH3PXD2A, ISG15, CCL4L2, PGAP6, TAP2, NBPF10, COG1, OASL, CTSW, NBPF12, TMEM107, ASCL2, TTC38, ADM, GBP5, PRF1, NBPF20, KLRC3, NBPF9, POMC, ZBTB35, ZFAND2A, ACER3, SPATA20, STYXL1, SLC25A29, CRIP2, RNASET2, ACP5, FHL3, GBP1, B3GALT6, HNRNPH1, SNUPN, ARL16, SPTBN4, KLRB1, HFE, FCRL3, CDK5R1, ARL17B, FGFBP2, PGGHG, SLC26A8, IL32, DUSP14, DHRS12, FN3KRP, LY6E, SHMT1, PSMB9, CALHM6, RPS23, ITGAX, S1PR5, ZNF266, TRADD, GLMP, UTS2, DGKQ, IFI44, CIB1, IGFLR1, TRAPPC12, PEX6, DDT, BTN3A3, SH3YL1, EIF4E3, LIPA, IFI44L, NBPF14, APOBEC3G, ACCS, GNLY, HLA-DRB1, MED16, GTSF1, NLRP2, PPP2R2B, MCOLN2, EPHA1, NBPF15, CCL4L1, LAG3, C3AR1, NSG1, NBPF11, GZMH, RNPEP, CMTM8, ZSWIM7, CCL3L3, CPNE1, NHLRC4, ASGR2, CST7, ZNF683, CPT1B, DSTYK, NAAA, CHI3L1, USP36, INPP5E, CEACAM1, CHST13, GAPT, PIGP, ADGRG1, LYZ, SLC67A1, LCLAT1, HEATR3, MAD1L1, TMEM140, CCL3, AFAP1, POLG, LYAR, CDC16, CYP27A1, H1-0, ANKDD1A, BTN3A2, CFD, GBP4, CLEC4C, CHURC1, EIF5A, LST1, MAN2C1, PATL2, FCGR3B, ST6GALNAC6, SRXN1, RPL14, PASK, IGF1R, NKG7, DCXR, ERAP2, FCGBP
